Paper: PMC5900035
Gene lists read by software from the paper's tables and supplementary files (Rummagene). Names were converted to human gene symbols, whatever the organism studied; row order is not kept.

Column: fnins-12-00226.nxml--Subunit
Caption: to tailor their function to regulating specific developmental events (reviewed in Ho and Crabtree, **2**)  Function of chromatin remodeling factors during cortical neurogenesisBAF (mSWI/SNF) COMPLEXBAF190a/BRG1BRMBAF170BAF155BAF155 BAF170BAF100aBAF100bBAF55a/ SS18BAF55b/CRESTBAF53aBAF53bBAF45aISWI COMPLEXCECR2SNF2HSNF2LNuRD/CHD COMPLEXCHD3CHD4CHD5CHD8HDAC1HDAC2LSD1, HDAC2, RBBP4MBD3INO80 COMPLEXTRRAPMRG15
Genes (15): CECR2, CHD3, CHD4, CHD5, CHD8, HDAC1, HDAC2, MBD3, MORF4L1, SMARCA1, SMARCA2, SMARCA5, SMARCC1, SMARCC2, TRRAP

Column: fnins-12-00226.nxml--Gene
Genes (78): ACTB, ACTL6A, ACTL6B, ACTR5, ACTR6, ACTR8, ARID1A, ARID1B, ARID2, BAZ1A, BAZ1B, BAZ2A, BCL11A, BCL11B, BCL7A, BCL7B, BCL7C, BICRA, BICRAL, BRD7, BRD8, BRD9, CECR2, CHD3, CHD4, CHRAC1, DMAP1, DPF1, DPF2, DPF3, H2AZ1, HDAC1, HDAC2, ING3, INO80, INO80B, INO80C, INO80D, INO80E, KAT5, MBD2, MBD3, MCRS1, MEAF6, MORF4L1, MRGBP, MTA1, MTA2, MTA3, NFRKB, PBRM1, PHF10, POLE3, RBBP4, RBBP7, RSF1, RUVBL1, RUVBL2, SMARCA1, SMARCA2, SMARCA4, SMARCA5, SMARCB1, SMARCC1, SMARCC2, SMARCD1, SMARCD2, SMARCD3, SMARCE1, SRCAP, SS18, SS18L1, TFPT, UCHL5, VPS72, YEATS4, YY1, ZNHIT1
